Paper: PMC10361117
Source: Rummagene, which extracts columns of genes from supplementary tables. Genes are given as human symbols even where the study used another organism, and not in the table's order.

Column: mmc6.xlsx-Supplementary_Table_4-Supplementary_Table_5_The_differentially_expressed_levels_of_these_33_genes_between_pN0_and_pN_patients_
Caption: Multimedia component 6
Genes (30): NR2F1, CACNG6, COL11A2, SIGLEC6, PAX9, APOC2, ADAD2, RP1L1, UGT3A1, POLR2F, ARC, PAPOLB, GHRL, AVPR2, ABHD12B, FCRLB, CD70, LRRC17, DYDC2, ISLR2, SULT2A1, LYG2, GRIN2B, CEMIP, VSTM2L, SLC22A8, MAN1C1, REG3G, GABRR3, KRT24

Column: mmc5.xlsx-Supplementary_Table_2-Supplementary_Table_4_The_results_of_univariate_logistic_analyses_and_LASSO_logistic_regression_analysis_
Caption: Multimedia component 5
Genes (148): SYT4, SULT2A1, SIT1, GRB7, S100A12, SNORC, MAGEL2, INMT, SUCNR1, TP53AIP1, IGF1, PODN, CTNNA2, ISLR, PAK3, DYDC2, BTK, FABP4, LYZL4, CD70, SFRP2, RP1L1, APLN, CPE, FCRLA, KCNA5, RHCG, CD52, SHISA2, CLCA2, ANKRD33B, S100A9, RAET1E, VSTM2L, PAPOLB, GLI1, ITGBL1, PTGDS, LYG2, PLD4, RGS13, SAMD11, CD79B, GJB6, MORC1, AVPR2, FCRLB, CAPNS2, SPMIP8, FAT2, GRID1, SHISAL2A, OBP2B, SERPINC1, KRT24, PGLYRP3, TGM1, LRRC17, KCNJ2, ARSF, CA6, TMEM119, DCLK1, ABHD12B, SRARP, CD37, CLCA4, PRICKLE1, SNTG1, POU3F3, PTGER1, ACSM2B, PADI1, REG3G, GPBAR1, PAX9, FGF3, GGH, A2ML1, ATP12A, PI16, P2RY8, GABRR3, NKX2-3, SFTPD, UGT3A1, TREM2, NR2F1, PCDH8, ZBBX, CNR2, KRT15, VTN, LINGO3, APOC2, MAN1C1, NCAN, FZD8, SLC13A5, GLDC, LY86, GRIN2B, GZMM, RGR, RCAN2, NOTUM, CDH7, FGF4, BLK, MFAP5, COL11A2, CERS3, CXCR5, PTCH2, AXIN2, VPREB3, GDF10, ARC, HGFAC, SYNDIG1, HS3ST6, LAMB4, CACNG6, TNXB, PLPPR4, ACTN2, CD22, POLR2F, PRDM6, FCMR, ADAD2, DTX1, TMPRSS11D, ERBB2, FCER2, COL9A1, S100A8, SIGLEC6, SORCS2, ZIC4, CA5A, SLC22A8, CD79A, ACSM2A, SBSN, GHRL, ISLR2, CEMIP

Column: mmc3.xlsx-Supplementary_Table_1-Supplementary_Table_2_The_DEGs_between_pN0_and_PN_patients_were_identified_by_edgeR_
Caption: Multimedia component 3
Genes (354): RBP1, LY86, SLC2A2, PPL, SNX31, OBP2A, MFAP5, SHISA9, SEZ6, SYNDIG1, MAGEL2, SH2D1B, LINGO3, PODN, FGF3, TPRG1, HGFAC, FAM9C, CD79B, SLC13A5, SMIM21, ACTN2, DCAF4L1, VSIG10L, SMLR1, AXIN2, SHISAL2A, ROPN1, SORCS2, A2ML1, EPHX3, CGB5, FGG, ROS1, CD22, SLC38A4, KANK4, VEGFD, TNXB, SERPINB3, APOC2, C6orf15, MROH5, DPEP2NB, ALPK2, ERBB2, RXFP1, CD79A, SHH, FABP4, IGDCC3, AFP, LYG2, MORC1, CAPN14, SCN5A, AVPR2, TGM1, NNAT, ERVW-1, CTNNA2, CA5A, MPZ, PAK3, TMEM271, BNIPL, PKP1, MBL2, NR2F1, SPRR2B, CDH22, PAX4, GABRR3, RHCG, NKX2-3, GSX1, S100A1, AFM, CDH7, PGLYRP3, SFTPB, OTOR, CPN2, CCL3L1, APOH, SAMD11, PCSK1, SFRP2, BPIFB6, ASPNAT, ARC, ERVFRD-1, CERS3, PLD4, APCDD1, CXCL8, PRDM6, NCCRP1, BPIFB2, ITIH2, SFTPD, OBP2B, PTCHD4, SUCNR1, SIGLEC6, S100A2, PKD1L3, GRIN2B, PTCH2, SYT4, SCEL, SCIMP, CPB2, CD52, NKAIN4, MMP13, GH2, MAL, ANKRD1, ADAD2, WDR49, PAGE4, CPE, ECM1, CGB3, FGF19, GHRH, SRARP, NCAN, GFRA3, DEFB4A, NPPB, NELL1, SULT2A1, GDF6, ABHD12B, BCAT1, SPIB, LRRC17, CLCA4, SNTG1, ACSM2B, SIT1, LY6G6F, ACMSD, PAPPA2, FRMPD2, CACNG3, ATP12A, TUBB2B, TREM2, CSN2, EEF1A2, TBX1, BAALC, HP, PAX9, SLC17A2, SPRR2F, ISLR2, CD70, CLXN, AMHR2, TMEM213, CST4, CXCR5, ELOVL2, FOXN1, LYZL4, KRT15, HS3ST6, GLDC, MYBPH, NEFH, F13B, S100A9, VSTM2L, UGT3A1, OPRPN, SHBG, IGFL2, CYP4F22, SERPINB12, SLC22A11, VPREB3, RCAN2, SERPINA9, S100A12, COL9A1, REG3G, CFHR5, APOA1, PAPOLB, ACSM2A, REG3A, CSTA, LYLDT1, CPZ, CFHR2, DSC3, SCNN1B, LAMB4, CITED1, FGF4, CA6, CACNG6, CYSRT1, SLC22A9, KRT5, CHGB, CFHR1, RAET1L, SSC4D, ARSF, ISLR, MACROD2, PLPPR4, DIRAS2, TMEM119, POLR2F, ALB, CEMIP, SPRR2G, FZD8, ZMAT4, IGF1, BTK, KIF26A, GZMM, BLK, STARD3, UGT3A2, TRARG1, DYDC2, IGFL1, GLI1, PCDH8, HPR, CNR2, KRT27, RP1L1, OTOP1, CTXND1, CACNA1G, ABCB11, SERPINC1, UNC13A, ZPBP2, GRB7, FCRLA, EPHB6, GJB6, APOC3, GRID1, ELN, DEFB1, PI16, PRICKLE1, CD37, PAH, CLEC17A, TP53AIP1, TMPRSS11D, MAB21L3, ASCL1, GDF10, INMT, AHSG, HPX, ANKRD33B, MUC22, IL20RB, KRT6A, WEE2, GPBAR1, S100A8, RHOXF1, BHLHA9, SLC22A8, CAPNS2, CLCA2, MEF2B, P2RY8, DRC11L, FCER2, KRT76, HRG, SDR42E2, DTX1, TDRD9, POMC, RGS13, SLC39A2, PTGER1, PADI1, FCRLB, PRH2, CIMAP2, ADIPOQ, KCNJ2, CSN1S1, CRP, KCNA5, GGH, ITGBL1, GABRA4, CTH, ATP6V1G3, NOTUM, HCAR3, FAT2, MAN1C1, KRT24, FCMR, LGALS7, KLK13, PTGDS, CCL16, STAC2, APOA2, ACTL8, TMPRSS11F, SHISA2, APLN, RAET1E, GHRL, ZBBX, VTN, DCLK1, IL36A, FGA, SPINK5, KLB, SBSN, PRR4, ANGPTL5, INHBB, COL11A2, PRSS27, NIBAN3, HCAR2, ZIC4, CDKL4, SERPIND1, CDK5R2, SNORC, CLEC3B, PLIN1, RGR, SPMIP8, NTRK2, POU3F3, CNFN, DUOX1
